Source: Rummagene, which extracts columns of genes from supplementary tables. Genes are given as human symbols even where the study used another organism, and not in the table's order.

Genes (127): ADIPOR1, AFAP1L2, AGPAT2, AKIRIN2, ANXA11, BCL10, BPI, C3, C3AR1, C5AR1, CASP8, CD14, CD163, CD164, CD164L2, CD177, CD1A, CD1D, CD1E, CD2, CD200, CD200R1L, CD247, CD27, CD2AP, CD2BP2, CD300LB, CD300LG, CD302, CD320, CD34, CD37, CD38, CD3D, CD3G, CD4, CD40, CD40LG, CD46, CD47, CD55, CD58, CD5L, CD6, CD68, CD7, CD79A, CD80, CD82, CD83, CD8B, CD96, CD99L2, CDIP1, CETN2, CISH, CLEC7A, COMMD7, CRTAM, CSNK2B, CXCL16, CXCL8, DAXX, ELF1, G6PD, GAB1, GLYR1, GPAM, IFNAR1, IL10, IL10RB, IL11RA, IL13RA1, IL16, IL17RB, IL17RC, IL1R2, IL1RAP, IL20RA, IL20RB, IL27RA, IL2RG, IL34, IL4R, IL7, ILDR1, ILDR2, ILF2, IRAK2, IRF1, IRF8, ITGB2, KLRK1, MAP2K3, MIF, NLRP3, NUSAP1, PELI1, POLR1G, PRC1, PRKCD, PYCARD, RELA, RIPK1, RIPK2, SARNP, SASH3, SCAMP5, SELENOS, SIGIRR, SOCS2, SOCS3, SOCS4, SOCS5, SPAST, SRGN, SYK, TAF9, THBS1, TICAM2, TLR4, TLR7, TLR9, TNF, TRADD, TXNDC17, UBD
Column: pone.0039094.s011.xlsx-B105213_138_txt-Gene_name
Caption: the first cluster contained all cytokines and their related genes (total 138 genes, see **Table S3**)  Supporting file for Figure6A-Cytokines genes cluster.(XLSX)  Click here for additional data file

Genes (609): AAMP, ABTB1, ACOT11, ACTR2, ACTR3, ACTRT3, ADCY7, AKIRIN2, ALAS2, ALDH2, ALDOA, ALYREF, ANKRA2, ANP32B, ANXA3, AP1B1, AP2A2, AP2M1, AP2S1, APBB1IP, APOL3, ARHGAP27, ARHGEF10L, ARPC2, ARPC3, ARRB2, ARRDC1, ARSB, ATF3, ATF4, ATF6B, ATG3, ATP5F1E, ATP5MC3, ATP5MK, ATP6AP2, AZIN1, BCL10, BHLHE40, BIN2, BIRC3, BLK, BLOC1S1, BTBD1, BTG3, C1QB, CAB39, CALM3, CAPG, CAPNS1, CARD11, CCL3, CCL4, CCND3, CCNDBP1, CCNI, CCNL2, CCR7, CCT2, CCT4, CCT7, CD2AP, CD40, CD46, CD47, CD83, CDC42, CDC42EP4, CDC42SE1, CDC42SE2, CDCA7, CDKN1A, CEBPA, CEBPZ, CHCHD4, CHD2, CHMP2A, CLDND1, CLK3, CMTM3, CMTM6, CMTM7, CNBP, CNN2, CNOT1, CNOT7, CNOT9, CNP, CNPY3, COPB1, COPS3, COQ10B, COTL1, COX16, COX5A, COX7B, CPSF6, CREBZF, CSDE1, CSRP1, CTCF, CTDNEP1, CTSB, CTSH, CTSW, CWC15, CXCL2, CXCR4, CYBA, CYLD, DAGLB, DAP, DAPP1, DAZAP2, DCTN1, DDIT3, DDIT4, DDX17, DDX24, DEDD2, DEF6, DGKA, DHPS, DHX15, DNAJB1, DUSP1, DYNC1LI1, DYNLT1, E2F4, EEF2, EFHD2, EGR1, EIF1B, EIF3B, EIF3C, EIF3D, EIF3G, EIF3K, EIF3M, EIF4A1, EIF4A2, EIF4A3, EIF4G2, EIF5, EIF5A, ELF1, ELOB, ELOVL5, EMC8, EML3, ENO1, ESYT1, ETF1, ETFB, ETS2, EZR, FAM120A, FAM241A, FAM32A, FAM53C, FERMT3, FGD2, FGD3, FIS1, FKBP1A, FKBP8, FLI1, FOSB, FYRD1, GABARAPL1, GADD45A, GAK, GAPDH, GIMAP5, GINS4, GLYR1, GMIP, GNAI2, GNG10, GNLY, GOLPH3, GPBP1, GPI, GPX1, GSN, GTF2H1, H2AX, H2AZ2, H2BC21, HACL1, HCST, HDAC5, HERPUD2, HES1, HIF1A, HLA-A, HMGB2, HMGCR, HMGN2, HNRNPA1, HNRNPA2B1, HNRNPAB, HNRNPDL, HNRNPK, HNRNPM, HNRNPR, HNRNPUL1, HP1BP3, ID2, IDI1, IDO1, IER2, IFI27L2, IFI30, IFNAR2, IFRD1, IK, IL27RA, IL2RG, ILKAP, INSIG1, IRAK2, IRF1, IRF8, ISCA1, ITGAL, ITGB1, ITGB2, ITK, ITM2B, ITM2C, JAK1, JPT1, JTB, JUN, JUNB, JUND, KARS1, KAT7, KBTBD2, KCTD20, KLHL2, LAMP2, LAPTM5, LASP1, LBH, LDHA, LENG8, LIMD2, LITAF, LMO2, LPAR6, LSP1, LTB, LUC7L3, LY6E, LY86, MACROH2A1, MAN2B1, MAP3K8, MAP4K1, MAPK14, MATR3, MCL1, MCTP2, MED15, METTL9, MFNG, MGAT4B, MGRN1, MIF, MMADHC, MORF4L1, MORF4L2, MPC1, MPEG1, MPIG6B, MRPL21, MRPL52, MS4A1, MS4A7, MSN, MT-ATP6, MT-CO1, MT-ND5, MTCH1, MTDH, MYLIP, MYO1C, NARS1, NCK1, NCOA4, NDUFS3, NELFB, NFKB2, NFKBIA, NFKBIE, NGDN, NINJ1, NME2, NONO, NPM1, NSA2, NT5DC1, NUAK2, NXF1, OAT, ODC1, ORMDL3, OS9, OSBPL9, PABPN1, PAF1, PAFAH1B1, PAIP1, PAIP2, PAXBP1, PCBP2, PCNA, PCNP, PDCD4, PDE4B, PDP1, PELI1, PEX7, PFDN4, PFKFB3, PGAM1, PHF11, PICALM, PIK3R4, PIM1, PITPNB, PKN1, PLBD2, PLEKHM2, PLEKHO2, PNISR, PNKP, PNN, PNRC1, PNRC2, POLR2B, POLR2E, POLR2I, PPIA, PPIF, PPP1CB, PPP1CC, PPP1R11, PPP1R15A, PPP1R16B, PPP2R5A, PPP2R5C, PPP4C, PPP6C, PPP6R3, PRELID1, PRP4K, PRPF3, PRR13, PSMA1, PSMA7, PSMB1, PSMB10, PSMB4, PSMD8, PSMG2, PTGES3, PTPN18, PTTG1IP, PYCARD, QSOX1, RAB11B, RAB14, RAB21, RAB24, RAB27A, RAB2A, RAB7A, RAB8B, RAB9A, RABAC1, RABGEF1, RACK1, RAD21, RALB, RANBP10, RAP1B, RASA3, RASGEF1B, RAVER1, RBBP7, RBM17, RBM22, RBM3, RBM39, RBM5, RCSD1, RELA, REPS1, RETREG2, RGS1, RGS19, RGS20, RHOG, RHOH, RIDA, RIOK3, RIPK2, RNF10, RNF114, RNF122, RNF135, RNF181, RNPS1, ROMO1, RPL11, RPL14, RPL15, RPL21, RPL28, RPL30, RPL32, RPL34, RPL35, RPL37A, RPL7, RPS10, RPS16, RPS19, RPS20, RPS21, RPS23, RPS3, RPS7, S100A8, S100A9, SAMSN1, SAP18, SAP30BP, SARAF, SASH3, SAT1, SATB1, SBDS, SBNO2, SC5D, SCYL1, SDHB, SEC22C, SEC61B, SEC61G, SEH1L, SELENOK, SELENOS, SELENOT, SERBP1, SERTAD1, SF1, SF3B3, SGK1, SGPP1, SH2D3C, SH3BGRL3, SH3GLB1, SH3GLB2, SHC1, SHKBP1, SIGIRR, SIPA1, SIRT7, SLA, SLAMF6, SLC11A1, SLC1A1, SLC25A33, SLC25A39, SLC2A3, SLC2A6, SLC38A2, SLC39A13, SLC40A1, SLC44A2, SLC71A1, SLC75A1, SMARCA5, SMCHD1, SNRNP70, SNRPD2, SNU13, SNX1, SNX20, SNX3, SOAT1, SPAG7, SPCS1, SPCS3, SPG7, SPOCK2, SQOR, SRGN, SRI, SRRT, SRSF1, SRSF10, SRSF2, SRSF3, SRSF4, SRSF5, SRSF6, SSR1, SSR4, STARD3NL, STAT1, STING1, STK17A, STK24, STK38, STX7, SUB1, SULT1A1, SUMO3, SUN2, SURF4, SYAP1, SYNE1, SYNGR2, TADA3, TAF10, TAGAP, TAGLN2, TANK, TAX1BP1, TBC1D10C, TCEA1, TCF25, TCIRG1, THBS1, TIAL1, TKT, TLE5, TMEM14C, TMEM41B, TMEM50A, TMEM50B, TMEM87A, TNF, TNFAIP8, TNIP1, TOB2, TPM3, TPRA1, TRA2A, TRA2B, TRAPPC2L, TRIM6, TRMT13, TSC22D4, TSPAN3, TTYH2, TUBA1B, TVP23B, TXNDC11, TYROBP, U2AF1, UBA52, UBD, UBE2D2, UBE2G1, UBE2J2, UBE2M, UBE2V1, UBL5, UNC119, UQCRH, USE1, USP18, UTP6, VAPA, VASP, VAV1, VMP1, VNN2, VPS37A, VPS4B, VSTM1, WARS1, WDR1, WDR4, WHR1, WIPF1, YPEL3, YPEL5, YWHAB, YWHAE, YY1, ZC3H12A, ZC3H7A, ZDHHC3, ZFAND5, ZFAND6, ZFP36, ZFP36L1, ZFP36L2, ZMYND11, ZNF207, ZRANB2, ZYX
Column: pone.0039094.s009.xlsx-C1_high_expression-Gene_name; pone.0039094.s010.xlsx-C1_high-Gene_name
Caption: expressed, two types of intermediately expressed (medium and low) and silent genes (Figure 4, **Table S1**)  Supporting file for Figure4-H3K27me3 modification relative to TSS.(XLSX)  Click here for additional data file

Genes (632): ABCB6, ABCD1, ABHD5, ABRAXAS2, ACOX1, ACP6, ACSS2, ACTB, ACTR10, ACTR6, ACVR1, ACVRL1, ADCK1, ADD3, ADH5, ADHFE1, ADI1, ADNP2, ADORA3, AHCYL2, AKAP7, AKT1S1, ALDH18A1, ALDH4A1, ALG3, ALG8, ANKRD26, ANKRD9, ANO10, AP1S3, AP5M1, APBA3, APBB3, APIP, APOOL, ARHGAP1, ARHGAP18, ARL5A, ASL, ATG4C, ATL3, ATOX1, ATP10D, ATP6V0A2, ATP6V0E1, ATP6V1D, ATXN7L2, B4GALT2, B9D2, BAG3, BCAS4, BCL2L13, BCLAF3, BET1, BET1L, BEX3, BLOC1S4, BLVRA, BNIP3, BORCS5, BRAP, BRWD1, BTBD10, C1orf52, C5AR2, CALCRL, CALHM2, CAPS, CAPZA2, CARS1, CBX5, CCDC43, CCDC86, CCND2, CCNH, CD14, CD164, CD320, CD3D, CD7, CD96, CDC23, CDC26, CDC42EP3, CDC50A, CDCA7L, CDK3, CDK5RAP1, CDKN2C, CDYL2, CERS2, CHAF1B, CHCHD1, CHCHD5, CHRNE, CHST1, CHST10, CHTF8, CHURC1, CIAO1, CILK1, CISD1, CLASRP, CMTM4, COMMD1, COMMD2, CORO2A, COX10, COX11, COX8A, CPSF2, CPSF4, CREG1, CRTAM, CRYBG2, CSTF2, CTNNBIP1, CTNS, CTPS1, CTSZ, CYB561D1, CYB5B, CYSLTR1, DAD1, DAP3, DBNDD2, DCP2, DDHD1, DDX10, DDX20, DDX23, DDX55, DHRS11, DHRS7B, DHX32, DNAJC19, DNAJC2, DNAJC3, DOLPP1, DONSON, DOP1A, DPH3, DSTYK, DVL1, DYRK1B, EBP, ECSCR, EEFSEC, EGLN3, EI24, EIPR1, ELAC1, EMC2, EME1, ENDOD1, ENO3, EPS15L1, ERAP1, ERP27, ESS2, ETFRF1, ETS1, EVI5L, EXOC7, EXOSC10, EXOSC4, F11, FAAH, FAF2, FBXL2, FBXO4, FBXW2, FCSK, FGFR1OP2, FMR1, FOXO4, FTO, FUT1, FUT8, G3BP2, GAMT, GAPT, GAR1, GART, GATAD2A, GDAP2, GDPD5, GEMIN4, GEMIN8, GHDC, GINS1, GKAP1, GLIPR2, GLRX5, GMDS, GMPR, GNPDA2, GOSR2, GPR137, GPX7, GRB2, GSTK1, GTF2I, GUF1, HACD2, HACD3, HAGH, HAVCR2, HDAC6, HDHD2, HEMK1, HERC1, HEXD, HEXIM2, HIGD2A, HK3, HMBS, HMG20A, HPCAL1, HS3ST1, HSD17B7, IER3, IKZF1, IL10RB, IL7, IMP3, IMPDH1, IPO13, IQCB1, ISOC2, ISYNA1, ITGB3BP, ITPA, ITPKC, ITPRIP, JAM3, JKAMP, KAT8, KATNB1, KCNK1, KCTD5, KHDRBS1, KIAA2013, KIFAP3, KLC1, KLF11, KLHL13, KLRK1, KMT5B, KPNA2, KPTN, KYAT3, L3MBTL3, LCP1, LEPROT, LETMD1, LHPP, LILRA4, LMAN1, LNPK, LRATD2, LRP8, LRRK1, LSM2, LSM4, LYG2, LYSMD2, LZTS2, MAD1L1, MAK16, MAML2, MAPRE2, MARVELD1, MAT2B, MAVS, MBD1, MBD3, MCM3, MDM4, MDP1, MED31, MEF2C, METAP1, METAP1D, METTL5, MEX3C, MFAP1, MIA2, MIX23, MRPL1, MRPL14, MRPL15, MRPL22, MRPL37, MRPL4, MRPL44, MRPL46, MRPS10, MRPS18A, MRPS27, MRPS33, MTF2, MTFMT, MTHFD1, MTMR2, MTX2, MVD, MYB, NAA50, NAB2, NAGLU, NANP, NAT9, NCK2, NDRG3, NDUFS1, NFX1, NIPA2, NIPSNAP3A, NIT2, NLRX1, NME3, NME4, NMNAT1, NMRAL1, NNT, NOL10, NOXA1, NQO2, NR2C1, NR4A1, NRBF2, NRF1, NRGN, NSF, NSL1, NSMCE2, NSMCE4A, NSUN3, NTAQ1, NTMT1, NUDCD3, NUDT17, NUDT9, NUP42, NUSAP1, NXN, NXPE3, NXT1, NXT2, OAS1, OBI1, ODF2L, OGFOD1, OPTN, ORAI1, ORC1, ORC4, OSGIN1, P2RY13, PA2G4, PACSIN2, PAPOLA, PARVB, PCCB, PCGF3, PDCD11, PDCL, PDE12, PEX19, PFDN5, PFDN6, PGGT1B, PGP, PHF6, PHLDA1, PHTF1, PIAS4, PIGW, PLA2G12A, PLAA, PLAC8, PLIN1, PLK1, PMEPA1, PMM1, PMPCA, POC1A, POC1B, POLA2, POLK, POLR2D, POLR3F, POMK, POP5, POU2F1, PPARD, PPP1R37, PPP2R5D, PRC1, PREP, PRKCA, PRMT5, PRPF6, PRPSAP1, PSEN1, PTGR1, PTMS, PTPRC, PUS3, PUS7, PXMP2, PYROXD1, RAB40C, RAB4A, RABEPK, RABL3, RAG2, RARS2, RASD1, RBM18, RBM25, RCE1, RDH10, REEP4, RELT, RGP1, RGS9, RINT1, RNF138, RNF185, RNF2, RNF5, ROCK1, RPAP3, RPE, RPL39, RRAD, RRAGB, RRP15, RRS1, RSAD1, RSPH3, RUFY1, RUSC1, RUVBL2, SAMHD1, SCNM1, SDF2L1, SEC61A2, SEMA4F, SENP7, SEPHS1, SESN2, SFXN4, SGF29, SGSM3, SH2D1A, SIAE, SIAH1, SIKE1, SIL1, SIRT6, SKIC8, SLAMF9, SLC13A3, SLC15A1, SLC15A2, SLC17A9, SLC25A1, SLC25A14, SLC25A22, SLC25A26, SLC25A29, SLC25A30, SLC27A1, SLC30A7, SLC35E3, SLC39A1, SLC9A6, SMC4, SMPD1, SMYD1, SNN, SNRNP25, SNRPB2, SNX15, SOCS4, SPINT2, SPRN, SPRY2, SPRYD4, SRP54, SSX2IP, STAM2, STAMBP, STAMBPL1, STARD5, STIP1, STK3, STRBP, STX8, SUCLA2, SYN1, SYNCRIP, SYNRG, TAF11, TAF12, TAF13, TBC1D22B, TBL3, TBP, TBXAS1, TCOF1, TCTN1, TDG, TDRD3, TEX261, TFB1M, TFF2, TGFBRAP1, THAP1, THAP11, THAP9, THEM4, THOC6, THRA, TICAM1, TICAM2, TIMM8B, TIPIN, TJP3, TLE1, TM2D1, TM9SF1, TMCC3, TMEM128, TMEM129, TMEM141, TMEM143, TMEM150B, TMEM161A, TMEM167B, TMEM168, TMEM170A, TMEM204, TMEM208, TMEM25, TMEM86B, TMPO, TMUB1, TMX3, TNFRSF4, TNFSF13B, TOM1L1, TOR1AIP2, TOX, TP53I11, TPP2, TREM2, TRIM27, TRIM37, TRMT1, TRMT10A, TRMT10B, TRMT11, TRNAU1AP, TRNT1, TSN, TSPAN33, TTC23L, TUBB2A, TUBE1, TULP2, TXNDC17, TXNDC9, TXNL4A, UBA6, UBASH3A, UBE2B, UBE2C, UBR3, UBR7, UBXN6, UBXN8, UCK1, UHRF1, UNC45A, URGCP, USP1, USP8, VAMP3, VPS41, VPS51, VTA1, WARS2, WASHC3, WDR25, WDR45, WDR46, WDR48, WDR53, XPO4, YEATS4, YIF1A, YIPF2, YIPF6, YJU2, YKT6, ZC3H10, ZC3H8, ZCCHC10, ZCCHC3, ZCCHC9, ZMAT2, ZNF180, ZNF226, ZNF286A, ZNF33B, ZNF34, ZNF354A, ZNF526, ZNF547, ZNF576, ZNF688, ZNF746, ZNF771, ZNF777, ZNF830, ZW10, ZWINT, ZYG11B
Column: pone.0039094.s009.xlsx-C1_medium_expression-Gene_name; pone.0039094.s010.xlsx-C1_medium-Gene_name

Genes (581): AADAC, AARS1, ABAT, ABCF3, ABHD1, ABI1, ABI2, ACBD3, ACBD7, ACIN1, ACP2, ACSS3, ACTL6A, ACVR2A, ACYP2, ADH1C, ADIPOQ, ADIPOR1, ADPRH, AFAP1L1, AFF3, AK7, AKR7A2, AMPD1, AMT, AMY2A, ANK1, ANKRD1, ANKRD6, ANXA5, AP1M2, APLP1, ARHGAP10, ARHGEF12, ARL10, ARL15, ARL2BP, ARL4D, ARMC7, ARMCX2, ASCC1, ASF1A, ASPH, ASZ1, ATAD2, ATG12, ATP1B1, ATP1B3, ATP2A1, ATP5MG, ATP5PD, ATP5PO, ATP6V1E2, BABAM2, BACE1, BAG6, BAMBI, BARD1, BBS12, BCAP29, BCAS1, BCO2, BDP1, BIN1, BMP2, BNIPL, BOK, BRCC3, BTC, BZW1, C1R, C1orf35, C5AR1, C8A, CADPS2, CALR3, CALU, CAMK2G, CARD19, CARS2, CASZ1, CBX1, CCDC14, CCDC3, CCDC88A, CCDC92, CCL19, CCR5, CCR9, CCT5, CCT8, CD247, CD300LG, CD68, CDH1, CDKL2, CDKL4, CDKN3, CEP112, CEP135, CEP89, CEP95, CFL2, CHAC1, CHAD, CHCHD3, CHCHD6, CHRNA1, CHRNA3, CISH, CIT, CLDN12, CLEC1A, CLIP1, CMTR1, CNGA1, CNPPD1, COQ10A, COX6A1, COX7C, CPSF3, CPT1B, CPZ, CREB3L2, CRYM, CSNK1A1, CSPG5, CXCL8, CYP26A1, CYP2J2, CYP2R1, CYP2U1, CYSLTR2, DAG1, DCK, DCLRE1C, DDN, DESI2, DFFA, DHCR24, DHDDS, DLC1, DLK2, DLST, DNAJC30, DNAJC7, DNM2, DOK4, DPH2, DPH5, DPYSL3, DRAM2, DRC10, DRC4, DUSP19, DUSP26, DYNLRB2, ECE2, ECHDC1, EEF2KMT, EEPD1, EFNA4, EFNA5, EGFL8, EHD2, EHF, EIF4E2, ELOA, EMP2, ENOSF1, ENTPD8, EPB41L4A, EPHX2, ERGIC3, ESAM, ESF1, EXOC5, EXTL2, FABP3, FAM20B, FANCC, FAR2, FBF1, FBLIM1, FBXO2, FBXW9, FCGR1A, FGFR1, FLNA, FLT3LG, FNDC4, FOLH1, FRS3, FSCN2, FSTL3, FXYD3, G2E3, GAL3ST3, GALNT1, GAST, GCK, GCNT2, GDPD1, GEMIN6, GEMIN7, GET1, GFPT1, GFPT2, GGH, GLUD1, GNAL, GNB4, GNG3, GNGT2, GORASP2, GOT1L1, GPD1L, GPRASP1, GPX3, GRAMD4, GRB7, GSDMA, GSPT1, GSTM3, GTF2H3, GTF2IRD2, GTPBP1, GTSF1, H1-4, HARBI1, HAUS7, HBQ1, HCCS, HELZ, HEMGN, HEMK2, HES6, HINT1, HMGB3, HNRNPU, HOMER1, HOXA9, HOXB4, HPS4, HPSE, HR, HS1BP3, HSDL2, ICA1, IFI35, IFITM5, IFT74, IGF2, IGFBP5, IKBIP, IKBKB, IL11RA, IL17RB, IL20RA, ILRUN, IMMP2L, ING5, INSL6, INVS, IP6K3, IQCC, ITGAV, JAKMIP2, KANK2, KCNIP3, KCTD7, KDM6A, KIF2C, KIN, KLHL31, KLRC1, KPNA6, LAMC1, LARP6, LARP7, LCLAT1, LGALS4, LHFPL3, LIPT1, LIX1, LMAN2L, LRP10, LRP4, LRP6, LRR1, LRRC10, LRRC14, LSR, LTAP1, LTBP1, LY6D, LYPD3, LYPLAL1, LYRM7, MAB21L1, MACROD1, MANSC1, MAPDA, MAPK6, MAPK9, MCAM, MCOLN1, ME3, MED20, MEIG1, MEIS1, MIA, MIEF2, MIS18A, MITF, MLF1, MLYCD, MMP3, MND1, MOB3B, MORN2, MORN3, MPP7, MPV17, MRM1, MRPL23, MRPL50, MRRF, MSMB, MT1E, MT3, MTG2, MTUS1, MTX1, MXRA8, MYH11, MYL6B, MYO1B, MYO1D, NAA16, NAT1, NAT10, NDRG4, NDUFA10, NDUFA7, NDUFAF2, NFIA, NFKBIZ, NPL, NPR2, OBSL1, OCRL, OLFM1, OSR2, OXSM, P4HA2, PAN3, PANX2, PAQR8, PBLD, PCP2, PDHX, PDLIM1, PDPN, PDZK1, PEAR1, PEBP4, PFKM, PHF20L1, PHKG1, PI4KA, PIGF, PIK3CA, PIK3R6, PLEKHA6, PLEKHB1, PLEKHF1, PLPPR2, PNPLA1, PNPO, POFUT1, POGLUT1, POLR1G, POLR2A, POMT1, POU6F2, PPARA, PPP1R13L, PPP1R3B, PPP2R3A, PPP3CC, PRKAR2B, PRKRA, PROKR1, PRPF39, PRR11, PRR19, PRSS8, PSMA3, PSMD4, PTGDR, PTK2, QRICH1, RAB11FIP2, RAB3IL1, RAB6B, RAD51, RAD54L, RAD9B, RAET1E, RALBP1, RASL10A, RASSF4, RBMS2, RBMX, RCC1, RELL2, REV1, RHEBL1, RHOC, RHPN2, RIOK2, RNASE13, RNF141, RNF182, RNF216, RPAIN, RPGR, RPL3L, RPP38, RPRD1B, RPS6KB1, RPUSD1, RSF1, RSPO1, RTKN, RUSC2, RXYLT1, S100A3, S100B, SALL2, SCO2, SCRN3, SDC1, SEC62, SELE, SELENBP1, SERAC1, SERPINB1, SERPINB10, SERPINB5, SERPINB6, SERPINH1, SEZ6L2, SFT2D2, SHBG, SIRT2, SKA1, SLC13A4, SLC16A14, SLC16A7, SLC25A40, SLC27A4, SLC29A3, SLC35D1, SLC38A9, SLC39A11, SLC39A9, SLC44A4, SLC4A1AP, SLC67A1, SLC6A1, SLC6A12, SLC6A8, SMAD9, SMARCD1, SNX13, SNX27, SNX29, SPAG8, SPC25, SPEG, SPEM1, SPON1, SRFBP1, SSB, ST14, ST6GAL1, STAP2, STAT5A, SUFU, SULT1C4, SV2B, SYNC, SYVN1, TAGLN, TBC1D23, TCEAL4, TCERG1, TEAD2, TGM1, TGM3, THAP5, THBS3, THUMPD3, THY1, TIMM9, TIPE1, TIPE2, TLCD5, TLR7, TMEM100, TMEM107, TMEM163, TMEM18, TMEM198, TMEM278, TMEM65, TMEM68, TMEM81, TMLHE, TMOD1, TMOD4, TNPO1, TNXB, TP53, TP53I3, TPPP, TRAPPC12, TRIM10, TRIM25, TSC1, TSKU, TSPAN1, TSPAN31, TSPAN5, TSPYL4, TSSK4, TUBA3E, TUSC3, TXNIP, UCN3, UPK2, UQCC1, VEGFC, VIM, VTI1A, WDR13, WDR24, WFDC2, WNK2, XRCC2, XRCC6, YES1, YPEL1, YTHDC1, ZBTB16, ZBTB5, ZC3H13, ZCWPW1, ZEB1, ZFAND2B, ZMYM1, ZNF12, ZNF19, ZNF2, ZNF215, ZNF3, ZNF382, ZNF383, ZNF432, ZNF484, ZNF574, ZNF577, ZNF609, ZNF619, ZNF689, ZNF692, ZNF75A, ZNHIT2, ZNHIT6
Column: pone.0039094.s009.xlsx-C1_low-Gene_name; pone.0039094.s010.xlsx-C1_low-Gene_name

Genes (577): ABCA4, ABCA9, ACAD9, ACAP1, ACAP2, ACHE, ACOT8, ACTG2, ACTL7A, ACTR8, ADAM32, ADAMTS1, ADAP1, ADAT1, ADGRD1, ADSS1, AGPAT3, AIF1L, AKAP8L, AKIP1, AKT1, AKTIP, ALDH6A1, ALG6, ANGPT2, ANGPT4, ANKRD39, ANKS4B, ANPEP, ANXA11, ANXA13, AP3D1, APOA4, APRT, AQP11, ARHGAP29, ARHGEF25, ARL11, ARL8B, ARMC9, ART3, ASGR2, ATF2, ATG7, ATOSB, ATP5F1C, ATP6V0B, ATP6V0D1, ATP6V0D2, ATP6V1C2, ATP8B3, ATRN, B3GALNT1, B3GALNT2, B3GNT9, BAX, BAZ2B, BCAR1, BCAR3, BCL2A1, BCL2L2, BDH1, BID, BMF, BNIP2, BPI, BRAT1, BRI3BP, C1QTNF6, CABP1, CABP2, CAMK1G, CAPN3, CASP4, CAVIN2, CBLN2, CBR1, CBX6, CBX8, CCDC149, CCDC34, CCDC91, CCK, CCL20, CCL24, CCNF, CCR10, CD164L2, CD177, CD200, CD34, CD40LG, CD80, CDC25C, CDC45, CDH2, CDIP1, CDK20, CDKAL1, CEBPG, CELF4, CENPF, CENPO, CEPT1, CES2, CFAP100, CFAP126, CFAP45, CFAP53, CFI, CIDEA, CKAP2, CKS1B, CLCN7, CLEC14A, CLEC6A, CLEC7A, CLN5, CLPTM1L, CMBL, COL17A1, COMMD5, COQ4, COX18, COX20, COX7A2, CPNE2, CPNE8, CRABP2, CREB3L3, CRP, CSDC2, CSF3, CSPP1, CST3, CTLA4, CTNNBL1, CTXN3, CUL1, CYB561, CYP20A1, CYP39A1, CYP4A22, DAXX, DBN1, DCUN1D4, DDR1, DDR2, DDX18, DDX25, DGAT2, DGCR2, DGKH, DHRS13, DHX29, DHX40, DIS3, DKK3, DLGAP5, DLX4, DMD, DNAI7, DNAJB13, DNAJB4, DNAJC15, DNASE1L1, DORIP1, DQX1, DTX2, DUSP10, DUT, EBNA1BP2, ECI2, EEF1A2, EFEMP2, EFHD1, EFNB1, EID2, EIF2AK2, EIF3J, ELF2, EPDR1, ERCC6L, EXOC1, EXOC6B, EXOSC2, FAIM2, FBXL8, FBXO15, FBXO17, FBXO28, FBXO47, FBXO5, FECH, FGD5, FGF1, FGF12, FGF2, FGL1, FKBP1B, FKBP5, FKBPL, FN3K, FRZB, FSD1, FSTL1, FYTTD1, FZD1, FZD3, G6PD, GAA, GATC, GBP1, GBP6, GCAT, GCNT1, GHR, GHSR, GINS3, GLCE, GLI1, GNB2, GPAA1, GPHN, GPHRA, GPLD1, GPM6B, GPR107, GPR162, GPR62, GRIK1, GUCY1A1, H1-3, HAAO, HAL, HAO2, HAUS1, HBP1, HCK, HDAC11, HDLBP, HEPACAM2, HIF1AN, HMOX2, HNF4A, HORMAD1, HOXB3, HOXB7, HOXC4, HPS6, HRC, HSD17B13, HSD17B4, HSPA12B, HSPB2, HTATSF1, IARS2, ICE2, IFFO1, IFIT2, IFIT3, IFNAR1, IFT22, IGF1R, IGHMBP2, IGSF8, IKZF2, IL17RC, IL1R2, IL34, ILDR1, ILDR2, IRF3, ITGA5, ITLN1, JPH2, JUP, KAT2B, KCNAB3, KCNMA1, KCTD19, KDM1A, KHK, KIF20B, KIF23, KIF2A, KLHL9, KLRC2, KLRF1, KRCC1, LAMA4, LAMB3, LARS2, LAS1L, LAX1, LBR, LDAH, LGALS3, LGALS8, LIMK2, LIN7A, LMBR1, LMCD1, LRATD1, LRRC25, LRRC8E, LY6G6F, LYST, MAF1, MAG, MAP10, MAP2, MAP2K6, MAPK15, MAPT, MCFD2, MCM4, ME1, MED22, MELK, MIPOL1, MLC1, MLLT3, MMD2, MOGAT1, MPHOSPH9, MPO, MPZL1, MRPL17, MS4A14, MSANTD4, MSH3, MTERF2, MTG1, MTHFD2, MTHFSD, MTMR11, MTRF1, MTRR, MUSTN1, MVB12B, MVK, MYO19, MYT1L, NAA35, NAIF1, NAPA, NAPEPLD, NASP, NBEAL1, NCAPG2, NCDN, NDST2, NDST3, NDUFAB1, NECAP1, NEIL1, NEIL3, NEMF, NFE2L3, NFKB1, NGEF, NHERF2, NHERF4, NKAPL, NKD1, NKG7, NMNAT2, NNAT, NOCT, NOL8, NOP56, NPPA, NPRL3, NSUN5, NSUN6, NT5C2, NTF3, NTN4, NUDT16, NVL, OGDH, OR12D2, OSTN, OTUB2, OXCT2, OXSR1, P3H2, PADI1, PAPSS2, PARD6G, PARP1, PARP14, PCDH1, PCDHA13, PCP4L1, PCYOX1, PDGFD, PDLIM2, PERP, PFN2, PGM5, PHACTR3, PHLDB1, PHYH, PI16, PID1, PIGG, PIK3R3, PIP5KL1, PITX2, PKIA, PKLR, PKNOX1, PLA2R1, PLAAT3, PLAGL2, PLBD1, PLD3, PLOD3, PLXDC1, PMCH, PMVK, PNPLA4, POFUT3, POLD3, POLI, POLR3H, PON3, PORCN, PPIL6, PPP1R42, PPP2CB, PPP3R1, PRDM9, PRDX5, PRG4, PRICKLE1, PRICKLE3, PRKCH, PROCA1, PRRG1, PRSS35, PSEN2, PSENEN, PSMB8, PSMD10, PSMD11, PSRC1, PTBP2, PTCH1, PTGS1, PTPN13, PTPN7, PTPRN, PTPRR, QPRT, QRSL1, RAB30, RAB39B, RAB40B, RABEP1, RARRES1, RASGRP4, RBBP9, RBM14, RBP1, RCVRN, RETREG1, RHBG, RHOBTB1, RHOU, RMDN2, RNASE2, RNF115, RNF128, RNPEP, RNPEPL1, RORC, RPAP1, RPL22L1, RPP40, RTN2, S100A14, S100A2, SAE1, SAMD4A, SAT2, SAV1, SBF2, SBSN, SCAMP5, SCARA5, SCARB1, SCN4B, SDF2, SDHAF3, SDHC, SDR9C7, SDSL, SEC14L4, SEPTIN7, SERPINB9, SERPINF2, SESN1, SFMBT1, SGCB, SH3BGRL2, SHF, SHMT1, SIDT2, SIRT4, SLA2, SLBP, SLC10A7, SLC12A5, SLC15A4, SLC16A13, SLC16A3, SLC17A7, SLC22A23, SLC26A8, SLC3A1, SLC4A2, SLC4A4, SLC5A12, SLC6A20, SLC6A6, SLC7A1, SLC7A6, SLC9A1, SMC1A, SMTN, SNAPC3, SNCA, SNX7, SOCS2, SOCS3, SORBS1, SOX18, SP7, SPC24, SPDEF, SPDYA, SPIC, SPIN2A, SPINT1, SPTBN1, SQLE, SRPK3, SRR, SSRP1, STAC, STEAP2, STK39, STOML3, STS, STXBP6, SUGT1, SULT1C2, SUPT5H, SUV39H2, SYNPO2, SYP, SYS1, SYT4, SYT5, TACC2, TACR2, TAF6, TBC1D24, TCF4, TDRKH, TENT5B, TEX9, U2SURP, ZFTRAF1
Column: pone.0039094.s009.xlsx-C1_silent-Gene_name; pone.0039094.s010.xlsx-C1_silent-Gene_name

Genes (598): AAMP, ABTB1, ACOT11, ACTB, ACTR2, ACTR3, ACTRT3, ADA, ADCY7, AKIRIN2, ALDH2, ALDOA, ALYREF, ANKRA2, ANP32B, ANTXR2, ANXA3, AP1B1, AP2M1, AP2S1, APBB1IP, APOL3, ARHGAP25, ARHGAP27, ARHGEF10L, ARID5A, ARL6IP1, ARPC2, ARPC3, ARPC4, ARRB2, ARSB, ASAH1, ATF3, ATF4, ATIC, ATP5F1E, ATP5MC3, ATP5MK, ATP6AP2, BCL10, BHLHE40, BIN2, BIRC3, BLOC1S1, C1QB, CAB39, CALM3, CAPG, CAPN2, CAPNS1, CCAR1, CCDC69, CCND3, CCNDBP1, CCNI, CCR7, CCT2, CD1A, CD2AP, CD37, CD3G, CD4, CD40, CD46, CD47, CD79A, CD83, CDC42, CDC42SE1, CDC42SE2, CDKN1A, CEBPZ, CHCHD4, CHD2, CHMP2A, CHRAC1, CIRBP, CLDND1, CMTM3, CMTM6, CMTM7, CNBP, CNN2, CNOT1, CNOT7, CNP, CNPY3, COLGALT1, COMMD7, COP1, COPS6, COQ10B, COTL1, COX5A, COX6B1, COX7A2L, COX7B, CPSF6, CREBZF, CSDE1, CSF1R, CSK, CSNK1D, CSRP1, CSTF3, CTDNEP1, CTSB, CTSH, CTSW, CUTA, CX3CR1, CXCL2, CXCR4, CYBA, CYBB, CYRIB, DAGLB, DAP, DAZAP2, DDIT4, DDX17, DDX24, DDX5, DEDD2, DEF6, DEK, DGKA, DNAJC10, DR1, DUSP1, DYNLT1, E2F4, EEF2, EFHD2, EGR1, EIF1B, EIF3B, EIF3C, EIF3D, EIF3G, EIF3K, EIF3M, EIF4A1, EIF4A2, EIF4A3, EIF4G2, EIF5, EIF5A, ELF1, ELOB, EML3, ENO1, ESD, ESYT1, ETF1, ETFB, EZR, FAM120A, FAM32A, FAS, FBXL14, FBXL3, FCGR3A, FERMT3, FES, FGD2, FGD3, FGL2, FIBP, FIS1, FKBP1A, FKBP8, FLI1, FOSB, FXYD6, FYN, GAK, GAPDH, GHITM, GIMAP5, GLIPR2, GLUL, GMIP, GMPS, GNAI2, GNG10, GNLY, GNS, GOLPH3, GPBP1, GPI, GPX1, GRAMD1A, GRINA, GSN, H2AZ2, H2BC21, HCST, HDAC5, HERPUD2, HHEX, HIF1A, HLA-A, HMGB2, HMGCR, HMGN2, HMGN4, HNRNPA1, HNRNPA2B1, HNRNPAB, HNRNPDL, HNRNPK, HNRNPM, HNRNPR, HNRNPUL1, HP1BP3, ID2, IDO1, IER2, IFI27L2, IFI30, IFNGR1, IFRD1, IK, IL27RA, IL2RG, IMPA1, INPP5D, INSIG1, IRF1, IRF8, ITGAL, ITGB1, ITGB2, ITGB7, ITK, ITM2B, ITM2C, JAK1, JPT1, JTB, JUN, JUNB, JUND, KARS1, KEAP1, LACTB, LAPTM5, LASP1, LBH, LDHA, LENG8, LIMD2, LIPA, LITAF, LMO2, LPAR6, LRCH4, LRRC8D, LSM3, LSP1, LTB, LY6E, LY86, MACROH2A1, MAN2B1, MAP2K1, MAP3K8, MAPK14, MARK2, MATR3, MCL1, MCM7, MCTP2, ME2, MED25, MFNG, MIF, MLF2, MMADHC, MORF4L1, MORF4L2, MPEG1, MRPL54, MS4A1, MS4A7, MSN, MT-ATP6, MT-CO1, MT-CO2, MT-CYB, MT-ND5, MTCH1, MTDH, MYD88, MYLIP, NARS1, NCF2, NCK1, NCOA4, NELFB, NENF, NFKBIA, NFKBIE, NHERF1, NME2, NONO, NPM1, NRAS, NSA2, NSMCE3, NT5C, NUCB1, NUCKS1, NXF1, ODC1, ORMDL3, OS9, OSBPL9, PABPN1, PAF1, PAIP1, PAIP2, PCBP2, PCNA, PCNP, PDCD4, PDE4B, PDP1, PELI1, PFDN4, PFKFB3, PGAM1, PICALM, PIK3R4, PIM1, PIP4P1, PITPNB, PKN1, PLAC8, PLEKHO2, PLSCR1, PNISR, PNRC1, PNRC2, POLR2I, POLR2L, POMP, PPIA, PPIF, PPP1CA, PPP1CB, PPP1CC, PPP1R11, PPP1R15A, PPP2R5A, PPP2R5C, PPP4C, PRDX3, PRELID1, PRF1, PRPF8, PRR13, PSMA1, PSMA7, PSMB1, PSMB10, PSMB7, PSMB9, PSMC4, PSMD8, PTGES3, PTGIS, PTPN18, PTTG1IP, PYCARD, QSOX1, RAB11B, RAB14, RAB1B, RAB24, RAB27A, RAB2A, RAB31, RAB7A, RAB8B, RABAC1, RACK1, RAD21, RAMP2, RANBP10, RAP1A, RAP1B, RAP2C, RASA3, RASGEF1B, RBBP7, RBM17, RBM22, RBM3, RBM39, RCAN3, RCSD1, RELA, REPS1, RETREG2, RGS1, RGS19, RGS20, RHOG, RIDA, RIOK3, RIT1, RNASET2, RNF114, RNPS1, ROMO1, RPL11, RPL12, RPL14, RPL15, RPL21, RPL28, RPL30, RPL32, RPL34, RPL35, RPL37A, RPL7, RPN1, RPS10, RPS16, RPS19, RPS21, RPS23, RPS3, RPS6KA1, RPS7, S100A8, S100A9, SAP18, SARAF, SASH3, SAT1, SATB1, SBDS, SCP2, SCYL1, SDF4, SDHB, SDHD, SEC22C, SEC61B, SEC61G, SELENOK, SELENOS, SELENOT, SERBP1, SERTAD1, SF1, SF3B3, SGK1, SH2D3C, SH3BGRL3, SH3GLB2, SH3KBP1, SHISA5, SHKBP1, SIPA1, SIRT7, SIT1, SLA, SLAMF6, SLC11A1, SLC1A1, SLC25A39, SLC2A3, SLC38A2, SLC44A2, SLC71A1, SLC75A1, SMARCA5, SMCHD1, SNRNP70, SNRPD2, SNRPF, SNU13, SNX10, SNX2, SNX3, SOAT1, SP140L, SPAG7, SPCS1, SPCS3, SPOCK2, SPOP, SQOR, SRGN, SRRT, SRSF1, SRSF2, SRSF3, SRSF5, SRSF6, SRSF9, SSR1, SSR4, ST3GAL2, ST6GALNAC2, STARD3NL, STAT1, STK17A, STK38, STMN1, STX7, SUB1, SULT1A1, SUMO3, SURF4, SYNE1, SYNGR2, SYPL1, TADA3, TAF10, TAF7, TAGAP, TAGLN2, TBC1D10C, TCEA1, TCP1, TGIF1, THBS1, TIAL1, TLE5, TLNRD1, TMED4, TMEM147, TMEM14C, TMEM156, TMEM50A, TMEM50B, TMEM87A, TNFAIP8, TNFRSF1B, TNFRSF21, TOB2, TPM3, TPT1, TRA2A, TRA2B, TSPAN3, TUBA1B, TYROBP, U2AF1, UBA52, UBD, UBE2D2, UBE2G1, UBE2M, UBE2V1, UBL3, UBL5, UBTD1, UBXN1, UHRF2, UNC119, UQCRH, USP3, UTP6, VAC14, VAMP8, VAPA, VASP, VAV1, VDAC3, VMP1, VNN2, VPS37A, VPS54, VSTM1, WARS1, WASF2, WDR1, WHR1, WIPF1, YPEL3, YPEL5, YWHAB, YWHAE, YY1, ZC3H7A, ZFP36, ZFP36L1, ZMYND11, ZNF207, ZYX
Column: pone.0039094.s009.xlsx-C2_high-Gene_name; pone.0039094.s010.xlsx-C2_high-Gene_name

Genes (621): AAAS, ABCB8, ACO1, ACOT13, ACTR6, ADHFE1, ADNP2, ADORA3, ADPGK, AGGF1, AGO2, AKAP7, ALG8, ALKBH3, AMN1, ANKRD26, ANKRD54, ANO10, AP1S3, APBB3, APIP, APOM, APOOL, AQP3, AQR, AREG, ARHGAP24, ARL2, ARL2BP, ARMC1, ARMC7, ASB8, ASF1A, ATG12, ATG9A, ATOX1, ATP10D, ATP6V0A2, AVPR1A, BABAM2, BANP, BBS2, BCAS3, BCKDK, BCL11A, BCL2L12, BDH2, BLVRA, BOLA1, BOLA3, BRD3, BRD7, BTBD10, BTBD6, C1orf52, CALCRL, CARS1, CASC3, CBX5, CC2D1A, CCDC106, CCDC137, CCDC25, CCDC71, CCL25, CCNH, CD164, CD300LB, CD320, CD7, CD99L2, CDADC1, CDC42EP3, CDC50A, CDC5L, CDC7, CDCA7L, CDK3, CDK4, CENATAC, CENPC, CENPM, CENPN, CENPP, CEP290, CHCHD5, CHD1L, CHMP7, CIBAR1, CISD1, CKS2, CLASRP, CLNS1A, CNEP1R1, COG8, COMMD8, COPS2, COQ5, COQ6, COQ9, CORO1C, CPM, CPSF4, CREG1, CSTF2, CTBP1, CTPS1, CTR9, CTSZ, CWC27, CYB561D1, CYB5B, CYP2S1, CYRIA, CYTH4, DARS2, DCTN6, DCTPP1, DDHD1, DDX20, DDX55, DERA, DHRS12, DHRS7B, DHX36, DNAJB14, DNM1, DNM1L, DOLPP1, DONSON, DPH3, DPH6, DPM2, DRG1, DSN1, DTWD1, DUS4L, DUSP14, DYNLT2B, EAF2, EEF1AKMT1, EEF1E1, EGLN3, EHMT1, EIF4E2, EIPR1, ELK3, EMC2, ENC1, ENPP2, ENSA, ENY2, EPN1, EPS15L1, EPSTI1, ERAL1, ERAP1, ERCC3, ERGIC2, ESS2, ETS2, EXOSC10, EXOSC8, FAF2, FAM234A, FAM3A, FARS2, FBXL2, FBXL4, FBXO25, FBXO44, FITM1, FLAD1, FN3KRP, FOXO4, FRMD4B, FRMD6, FTSJ3, FUNDC1, FUNDC2, FXYD7, G3BP1, G3BP2, G6PC3, G6PD, GALK2, GALNT12, GAMT, GART, GAS7, GATA3, GBP5, GDPD5, GEM, GEMIN4, GGCT, GKAP1, GLS, GLUD1, GMEB1, GNRH1, GOLPH3L, GON4L, GOSR2, GPATCH11, GPATCH4, GPR137, GPR171, GPX7, GRB2, GRWD1, GSK3A, GSTK1, GTF2E1, H2BC15, HACD3, HACD4, HEATR1, HEMK1, HERC5, HEXD, HIBADH, HIBCH, HMBS, HMG20A, HMGA1, HOMER2, HS3ST1, HSCB, HSDL1, HSF2, HSFY2, HSPBP1, HSPH1, IAH1, IDH1, IFRD2, IFT38, IKZF3, IL10RB, IMP4, INTS9, INVS, IP6K2, IPO13, IPO4, IQCB1, ISCA2, ISOC2, ITGB3BP, ITPR3, IVD, JAM3, JKAMP, KCNJ2, KCNK1, KCNK17, KCTD13, KCTD18, KCTD9, KHDRBS1, KIFBP, KLF11, KLF5, KLHL20, KLRB1, KMT5B, KYAT3, L3MBTL3, LENG1, LIG1, LILRA4, LLGL2, LMAN1, LNPK, LRFN3, LRRC28, LRRC41, LRSAM1, LSM12, LSM5, LSS, LXN, LYSMD1, MACO1, MAGEH1, MAGOHB, MAML2, MANEA, MAP9, MARVELD1, MCAT, MCM3, MCM6, MDK, MED17, MED27, MED6, MESD, METTL1, METTL13, METTL14, METTL21A, METTL5, MFAP1, MFSD6, MGST2, MGST3, MKLN1, MLH1, MMD2, MMP19, MMUT, MNAT1, MRPL1, MRPL14, MRPL19, MRPL22, MRPL24, MRPL4, MRPS10, MRPS7, MTERF3, MTF1, MTF2, MTO1, NAA50, NAA60, NAGLU, NAPG, NARS2, NCAPG, NCLN, NCOA5, NCSTN, NEDD4L, NEK4, NELFA, NELFE, NFX1, NICN1, NIT2, NLGN2, NLRP3, NLRX1, NME4, NMNAT1, NOL6, NQO2, NR4A1, NRN1, NSDHL, NSF, NSG1, NSL1, NSUN3, NT5C3B, NTHL1, NTMT1, NUDT17, NUDT7, NUP43, NUP54, NUP58, NUP93, NUSAP1, NXT2, ORAI1, ORC1, ORC3, OSGIN1, OXCT1, PACC1, PANK4, PAPOLA, PAQR4, PAXIP1, PDCD11, PDCL3, PDE12, PDHX, PDXP, PEX19, PEX2, PFDN5, PIGL, PIGS, PIGW, PIK3CG, PIK3R1, PJA2, PLAA, PLBD1, PMPCA, PNKD, POC1B, POLA2, POLG2, POLR1F, POLR3A, POLR3C, POLR3F, POU2F1, PPARD, PPCS, PPHLN1, PPP1R21, PPP1R37, PPP1R7, PPP2R5E, PPP3CC, PRCP, PREP, PRMT5, PRPSAP1, PSMD14, PSMD9, PSMG1, PTBP2, PTGS2, PTPMT1, PXMP2, QNG1, QTMAN, RAB28, RAB40C, RABEPK, RALGAPA1, RARA, RBBP5, RBM19, RBM34, RDH10, RDH14, REPIN1, RFC4, RGP1, RHBDD2, RMDN3, RNF121, RNF14, RNF185, RNF2, RNF5, RPE, RPL24, RPSA, RRAGB, RRAGC, RRAS, RRM2, RSPH3, RSRC1, RTN4IP1, RUFY1, RUSC1, S100A10, SAR1B, SCLY, SDAD1, SEC61A2, SEMA4F, SERGEF, SERPINE1, SESN2, SETD3, SFXN3, SFXN4, SIAH1, SIKE1, SIL1, SLAIN2, SLC13A3, SLC15A2, SLC16A1, SLC25A24, SLC25A26, SLC25A29, SLC25A4, SLC26A6, SLC27A1, SLC39A9, SLC8B1, SLC9A9, SLCO1A2, SLF1, SMNDC1, SMUG1, SMYD1, SNAP47, SNAPC2, SNRNP25, SNRNP40, SPG11, SPINT2, SPRYD4, SREK1IP1, SRP54, SSB, STIP1, STK3, STX5, STX8, SUOX, SUPT3H, SYNCRIP, SYNJ2BP, TAF12, TBC1D14, TBC1D22A, TBC1D22B, TBL3, TBXA2R, TCP11L1, TDG, TDRD7, TERF2IP, TES, TEX261, TFB1M, TFEC, THAP1, THAP9, THEM4, THG1L, THTPA, TIA1, TIMM10, TIPE2, TM9SF1, TMCC1, TMCC3, TMED7, TMEM129, TMEM134, TMEM135, TMEM141, TMEM168, TMEM187, TMEM223, TMEM25, TMEM51, TMEM88, TMPO, TNF, TNFRSF4, TNFSF13B, TOMM40, TOMM70, TOX, TP53I3, TPP2, TREM2, TRIM27, TRIM3, TRIO, TRMT1, TRMT11, TRMT5, TRPT1, TSEN15, TSNARE1, TTC23L, TTC27, TTF1, TUBE1, TUBGCP4, TWF1, TXNL4A, UBA6, UBE2D4, UBE2E3, UBL4A, UBQLN1, UBR7, UCHL5, UNC45A, UNK, UROS, USP21, USP38, USP8, UTP11, VAMP4, VBP1, VDAC2, VMA12, VPS45, VRK2, WARS2, WDFY2, WDR45, WDR46, WDR48, WDR53, WDR81, WRAP53, XRCC6, YEATS4, YIF1A, YIPF6, ZC3H18, ZCCHC10, ZFAND2A, ZFAND2B, ZFP64, ZFYVE21, ZNF189, ZNF226, ZNF274, ZNF33B, ZNF526, ZNF567, ZNF569, ZNF688, ZNF746, ZNF830, ZRANB1, ZW10, ZWINT, ZYG11B
Column: pone.0039094.s009.xlsx-C2_medium-Gene_name; pone.0039094.s010.xlsx-C2_medium-Gene_name

Paper: PMC3386284 (part 1 of 3)
